Paper: PMC11868550
Source: Rummagene, which extracts columns of genes from supplementary tables. Genes are given as human symbols even where the study used another organism, and not in the table's order.

Column: 44276_2025_127_MOESM3_ESM.xlsx-Sheet1-Subtype
Genes (6): HMGA2 HMGA1 MED12 SRCAP FH YEATS4

Column: 44276_2025_127_MOESM3_ESM.xlsx-Sheet1-Gene
Genes (9): FGFR2 MED12 ACTL6A DMAP1 FH MACF1 PCNX1 YEATS4 PDGFRB
